Source: Rummagene, which extracts columns of genes from supplementary tables. Genes are given as human symbols even where the study used another organism, and not in the table's order.

Genes (199): TBL1X, PARP1, COX6A1, CAMK2G, OLR1, TFDP2, ATP5MG, UTRN, PRDX2, PISD, GSTK1, ADIRF, EIF3G, HEBP2, RPS21, ECHDC2, RPL7, ANXA2, CRYBG1, CYSTM1, S100A11, PERP, CTSL, RPS12, BCAM, VWA1, TGM2, DUSP9, SLC13A4, CLN3, TSPAN13, CDO1, KRT8, HMGN3, SLC25A5, PRDX1, IFI6, RPS27A, BRD4, APLP2, BCAP31, COMT, ERP29, SLC43A2, SOD1, DSP, APP, NDUFB9, MT-ND3, MT-CO3, LDHB, XAGE3, HSD17B1, SERINC2, GSTP1, CD24, RPL18, ACSS1, EXTL2, SLC26A2, MT-ATP6, IDH2, PNP, BTF3, SMAGP, CD46, CCNDBP1, ARL6IP5, PAGE4, ECHS1, PKIB, SEMA6A, MT-ND5, MT-ND1, CLTA, PSMB6, ATP5MC3, MT-CYB, ANXA1, GCSH, SLC6A4, LGALS3, MPC2, ISM2, TCEAL9, FXYD3, DNMT1, DDB1, TINAGL1, FAM89A, QPRT, PEG10, TFAP2A, PHLDA2, MT-ND2, CTNNAL1, VGLL1, KRT19, DLG5, KRT18, HSPD1, SMDT1, RACK1, SYNE2, RPS13, SMS, VAMP8, PEG3, BSG, RPL10A, KRT23, EIF2AK1, TUSC3, RPS16, FBLN1, PRDX5, MSI2, RPSA, FOLR1, MPP1, STARD10, SPINT2, SLC27A2, ASS1, PRDX6, PEBP1, LRPAP1, TENM3, XAGE2, SLC2A1, RPS5, FBN2, COX4I1, PSAP, BEX4, PDE4DIP, BEX3, ALDH7A1, FUCA1, CDKN1C, KRT7, COX7C, HMGA1, EGFR, MGST3, GSDME, ERGIC3, MT-CO1, LARGE2, ECI2, VSIR, SMARCA2, SIGLEC6, ANXA5, CLIC3, SPINT1, MRFAP1, SIAH2, CSF2RA, CLDN4, TSTD1, TCAF1, TSC22D1, AKR1B1, MESD, SERPINF1, ISYNA1, KANK1, MBNL3, MORC4, EEF1G, SLC22A11, ITIH5, BBX, NFE2L3, ADGRG1, ECH1, TPST2, CSF3R, MT-ND4, MLLT1, GNAS, ATP5F1C, RPIA, ACADVL, MT-CO2, RPL7A, NDUFA13, KCNN4, SLC25A6, EFEMP1, TECR, FAM3B, DCXR, MSX2, SLC39A1, ERVW-1, PSMB1, FOXO4
Column: media-1.xlsx-Table_S2-Unnamed_1

Genes (191): SVEP1, CHN1, CREB3L1, COL4A1, CD248, CFD, HSPB1, COL6A1, PLTP, SLC16A10, VCAN, GPC3, TXNIP, EIF4EBP1, PAMR1, PITX2, OGN, GJA1, COL5A2, CCND2, ADAM12, WFDC1, COL1A1, FBLN2, COL15A1, IFITM2, MAN1A1, EML4, FLNA, TTC3, FTL, TIMP3, CRISPLD2, CAVIN3, RARRES2, CRABP2, COL21A1, COL6A3, MATN2, STXBP6, MYL9, BAMBI, TMEM98, SELENOM, APOE, PCDH10, ECRG4, MEST, PDPN, S100A6, IGFBP3, TGFBR3, CDH11, RND3, CNN3, MARCKS, ADAMTS1, MFAP4, F3, EGFL6, TMEM106B, HAND2, MGP, COL5A1, WNT2, VTN, FXYD1, DES, MT-ND4, IL6ST, TSPO, ENPP1, VIM, FRZB, TNNT2, HGF, WSB1, GPX8, SERPINE2, RUNX1T1, DCN, CKAP4, TSPAN4, HAPLN1, CCDC80, AEBP1, GALNT1, SEMA6D, PHACTR2, MT-ND3, NRP2, CEBPD, ADAMTS5, SLIT2, S100A10, RSPO3, COL4A2, PLAC1, CD81, DIPK2A, LGALS1, DLK1, PPIC, ACTA2, CADM3, TCF4, FILIP1L, COL6A2, EMP3, MT-ATP6, MMP2, NR2F1, PALLD, LMO7, B2M, HSD17B2, SRPX, PLAC9, CLMP, CRYAB, IFITM3, COL1A2, TIMP1, LAPTM4A, FILIP1, BASP1, CALD1, SPTBN1, VCAM1, ITGA1, CXCL14, ENPP2, LUM, SPATS2L, FIBIN, EPB41L2, PLOD2, MAGED2, NID1, TGFBI, PMP22, COL3A1, RRBP1, MMP23B, LAMA2, SERPINF1, CD63, FAM114A1, NDN, SPON1, CTHRC1, MFAP2, SERPINH1, PTGDS, RABAC1, PDGFRA, OLFML3, FBLN5, TPM2, COL14A1, MAP1B, CD36, CALM2, TCF21, HLA-A, SELENOP, PLAGL1, RBP7, EFEMP2, TMSB4X, ZEB2, LTBP4, HLA-B, SEPTIN7, IQGAP2, PLPP3, S100A4, SPARC, CSRP2, PCOLCE, FBLN1, RAP2B, STC1, LOXL1, MDK, PRLR, SEC62, DKK1, FN1, SLC40A1, BMP5
Column: media-1.xlsx-Table_S2-Unnamed_2

Genes (199): KPNB1, DIAPH3, EGFR, DHFR, MBNL3, TUBB, WEE1, KRT7, PRC1, DNAJC9, LSM4, SMC2, SET, SMC3, PCLAF, HNRNPR, BRCA1, COX5A, LY6E, FUS, PARP1, RRM2, RFC3, CCNA2, RPLP0, PAXX, PEG10, RPA3, CENPF, HNRNPDL, APLP2, MT-ND5, MT-ND3, FBN2, ATAD2, HELLS, RPS16, TMPO, PEG3, CHCHD2, TUBA1B, MT-CYB, DNMT1, PCNA, RANBP1, PSIP1, NUSAP1, IFI6, MKI67, CDCA5, TUBB4B, MT-CO1, PHLDA2, GCSH, BSG, MZT2B, GSTO1, MAD2L1, BIRC5, FXYD3, SPINT1, SYNE2, VGLL1, PAGE4, CENPX, SRSF10, SNRPF, HMGN2, MCM3, ASF1B, CKS2, ATAD5, PA2G4, LSM3, ASPM, SIVA1, HNRNPAB, PEBP1, EFEMP1, CARHSP1, BRCA2, ZDHHC12, MT-ND2, SMC1A, CDCA4, LMNB1, MGST3, CACYBP, MPC2, UBE2T, COMT, CDT1, NASP, PGP, SRSF7, MCM7, MT-ATP6, CALM2, UBE2C, DEK, IGDCC3, RRM1, RAD51C, DUT, VWA1, CENPU, SLBP, SRSF3, ATP5MC1, HSPE1, GMNN, PTMA, DYNC2I2, DSP, KRT18, MT2A, H4C3, PDLIM1, RPS19, NAP1L1, RAD51AP1, H2AX, CDK1, HNRNPA1, ZWINT, GGCT, H2AZ2, GAPDH, CKS1B, TSPAN13, USP1, MT-CO2, BCAM, HINT1, ANP32B, TK1, HNRNPD, DUSP9, CDH1, HMGN3, CLSPN, RAN, RPSA, TGM2, SPINT2, EZH2, RPS21, DHTKD1, CCDC34, XAGE3, PERP, MT-ND1, CENPW, HMGB1, DBI, TINAGL1, CTNNAL1, CHAF1A, CALM1, YWHAH, SRSF2, HMGA1, ALDH7A1, NUCKS1, STMN1, IDH2, TOP2A, CENPM, PRDX2, TCEAL9, ISYNA1, PRELID1, GGH, HNRNPU, HSPD1, RAD21, SNRPG, CD24, FEN1, AURKB, HNRNPA2B1, MT-CO3, TECR, RPL7A, NFE2L3, MT-ND4, ORC6, TFDP1, SNRPD1, TYMS, H2AZ1, TAF1D, HNRNPA3, SMC4, GNAS, UBE2S, CENPN, SNRPB, HMGB2
Column: media-1.xlsx-Table_S2-Unnamed_3

Genes (196): RPS15A, UQCRQ, UQCR10, UBA52, GGCT, SNRPG, DCXR, RPL7A, COMT, VAMP8, RPL9, RPS24, ECH1, NDUFA11, SMDT1, DBI, PSMA4, RPL35A, RPL30, RPL13, DUSP9, ATP5PD, RPS8, XAGE3, PFN1, RPLP1, RPLP2, RPL23, HMGN3, S100P, RPS16, CLIC3, PRDX6, RACK1, MGST3, RPS11, PEG10, RPL21, RPS19, ATP5MF, RPSA, VGLL1, GAPDH, RPS18, RPS29, RPL24, RPL31, RPL38, WDR83OS, ATP5MC2, SMS, TMSB10, ISYNA1, ATP5MC3, RPS27A, COX6C, RPS3, RPL12, AKR1B1, KRT8, LDHB, TMA7, SNRPD2, RPS7, RPL3, SMAGP, ATP5PO, RPS21, SLC25A5, EEF1A1, MYL12B, RPL11, UBB, RPS25, SLIRP, ECHS1, RPLP0, RPL23A, RPL34, HSPE1, POLR2L, KRT18, RPL4, COX4I1, SEM1, TCEAL9, RPS12, RPS4X, RPS5, ROMO1, FTH1, KRT7, RPS6, IFI6, CYSTM1, SOD1, RPL36A, MIF, FXYD3, COXFA4, TSTD1, ATP5ME, PEBP1, EIF3G, ATP5F1C, RPL15, RPL32, RPS20, RPS10, FAU, PSMB6, PSMB1, RPL18A, EEF1G, RPS27, ATP5PF, NDUFS5, ATP5IF1, ECI2, LGALS3, CD24, MYCBP, RPL29, SLC25A6, RPS13, CDO1, RPS17, COX7B, RPL28, CLTA, RPL13A, RPL39, PAGE4, PRDX5, NDUFB2, RPL19, RPL10A, RPL7, RPL26, RPL37, RPL5, NPM1, NDUFA6, S100A6, BEX3, COMMD6, CSTA, RPL10, GSTP1, MPC2, RPS14, RPL18, RPS23, PRDX2, RPS28, PKIB, RPL22, NDUFB4, RPL14, RPS15, RPL8, COX7C, PRDX1, HMGA1, HINT1, UQCRH, SKP1, ADIRF, PTMA, BTF3, XAGE2, UQCRB, UBL5, RPIA, RPL27, RPL37A, HNRNPA1, RPS3A, RPL41, RPL27A, RPL35, S100A11, RPL36, RPL36AL, PHLDA2, NACA, FKBP3, RPS2, SERF2, RPL6, ANXA5, RPS9, RPS26, PSME1, ATP5MG, RPL17
Column: media-1.xlsx-Table_S2-Unnamed_4

Genes (198): SNRPD1, HNRNPR, ATP5F1A, NDUFA13, GSTP1, H2AZ1, RPS5, ADIRF, SEM1, PSMB6, SLIRP, LSM4, H2AZ2, LDHA, XAGE2, SPINT1, TUBA1B, TSC22D1, AURKAIP1, MPC2, BCAM, HSPE1, PTTG1, GSTO1, PSMD7, ARL6IP1, ATP5IF1, COX5A, HMGB2, PRELID1, RPS16, APLP2, DCXR, PERP, PSMA3, MT-CYB, PFN1, PPP1CA, PHLDA2, HMGA1, IDH2, HNRNPA1, IFI6, ATP5F1B, PDLIM1, BEX3, SOD1, MBNL3, TSTD1, LSM7, SNRPF, AKR1B1, PTGES3, COX7A2, ISCU, RPS12, CDC20, LY6E, TSPAN13, HMGB1, MT2A, HNRNPA3, KRT8, RPL8, PEG10, FBN2, PRDX2, CD24, TECR, SLC25A5, LSM5, OAZ1, MRFAP1, NASP, CENPF, KRT18, HSP90AA1, CCNB1, TXN, ATP5MC3, DSP, PSMA2, TCEAL9, PAGE4, CCNB2, HMGN1, GGH, EFEMP1, RPS17, TOMM6, HMGN3, NPM1, BIRC5, ERH, ERP29, ATP5F1C, PSMB7, ALDH7A1, NUCKS1, SMAGP, HSP90AB1, TRMT112, CMTM6, RBBP7, DBI, PSMB1, SNRPE, ATP5MG, TPI1, PDIA6, LMNA, PSMB3, RPS3, PEBP1, ENO1, PARP1, JPT1, MGST3, RBM8A, HMGN2, ANXA5, HSPD1, MT-ATP6, RPL10A, PTMA, HINT1, CLDN4, VGLL1, PSMB2, RPL17, ADI1, SRSF3, ISYNA1, PKIB, STMN1, PMVK, CDKN3, ANP32A, CALM1, PSMA6, ANP32B, COXFA4, COMT, HNRNPC, MT-ND2, LSM3, RPS21, KRT19, SLC27A2, HNRNPK, MT-ND4, CACYBP, GGCT, PSMA4, PEG3, DUSP9, H3-3B, DEK, POLR2L, KRT7, RPA3, RPL7A, PRDX5, PSMA1, PSMA7, BSG, NFE2L3, NDUFB9, FXYD3, SFPQ, RAN, SNRPB, SNRPG, TOP2A, LDHB, COX6A1, MT-CO1, GNAS, XAGE3, SLC39A1, ECH1, MT-ND1, PRDX1, SPINT2, XRCC6, HNRNPDL, CKS1B, COX8A, HNRNPD, RPSA, MT-CO3, MESD, GCSH, MT-CO2, CHCHD2, HNRNPA2B1, FAM3B, DNMT1
Column: media-1.xlsx-Table_S2-Unnamed_5

Genes (199): PCNA, RPS16, RPS15A, RACK1, EEF1G, ANAPC11, RPS19, CDC20, PA2G4, RPL9, RPS10, CENPW, COX8A, RPL7, RPS21, SNRPD1, NDUFA11, HMGB2, H2AZ1, RPL24, NME1, RPL14, PRDX2, RPS2, PSMA7, SNRPF, RPS5, CKS2, TYMS, YWHAH, GSTO1, CHCHD2, RPS6, TUBA1B, UBE2C, RPS25, S100A11, PPIA, RPSA, CKS1B, RPL22, RPL13A, RPA3, RPL4, LSM3, UBB, MIF, NDUFB2, VGLL1, MT2A, RPL11, RPL3, CDK1, RPL27A, HMGA1, GCSH, SLC25A5, DCXR, AKR1B1, CCNA2, RPS27, RPS20, RPS12, RPL6, RPS13, CALM2, ENO1, RPL7A, RPL35A, RPL36, ATP5MF, PCLAF, STMN1, RPL19, XAGE2, GAPDH, PSMB6, RPS24, UBA52, EEF1B2, SIVA1, PSMA4, RPL13, CENPN, SNRPD2, PTGES3, RPLP2, RPL29, LSM4, PTMA, SLIRP, GSTP1, TXN, RPS18, ATP5IF1, RPS9, LDHB, RPL37A, CENPX, RPL34, UQCRQ, TMA7, RPLP0, HSPE1, PRDX1, FAU, RPS3, GGCT, NACA, PFN1, ANXA5, TUBB4B, ATP5MC3, UQCR10, UQCRH, HINT1, BEX3, RPL35, RPL32, NPM1, RPS8, RAN, RPL10, RPL27, RPS4X, CCNB1, UBE2T, KRT7, H3-3A, LSM5, RPL39, TUBB, RPL37, RPL38, CCNB2, RPS17, RPL23, POLR2L, NUSAP1, RPLP1, HNRNPA1, YBX1, NDUFS5, HMGN2, RPL12, RPS26, TMSB10, RPL18, RPL31, FTH1, RPS27A, RPS15, RANBP1, ATP5ME, RPS3A, RPL26, NDUFA6, RPL28, RPL17, DUT, MAD2L1, COX5A, ATP5MG, DBI, PAGE4, RPS23, CACYBP, RPS14, PTTG1, RPL10A, RPL21, SNRPE, XAGE3, RPS29, RPS28, PHLDA2, RPL15, SNRPG, TK1, RPL36A, TUBA1C, RPL30, PRELID1, NME2, ATP5MC1, RPL8, RPL18A, RPL5, TPI1, RPS7, COXFA4, SOD1, TRMT112, TOMM6, RPL23A, HMGB1, BIRC5, COX7C, RPL41
Column: media-1.xlsx-Table_S2-Unnamed_6

Genes (195): FABP5, UCP2, MT-CO1, MKNK1, CHCHD10, CD53, FTH1, NICOL1, ITGB2, FCER1G, CD59, SAT1, FCGR1A, HSPA1A, CST3, C3AR1, HMOX1, UQCR11, MS4A6A, ARRB2, B2M, MS4A4A, RAB32, NPL, FTL, RGCC, OTOA, MAF, SCIN, ATP5F1E, LYVE1, RBPJ, SNX2, ANKH, AIF1, ASAH1, HPGDS, RENBP, TPP1, LY96, SNX6, LAIR1, SCN9A, LGMN, BLVRA, SNX3, ARHGDIB, LIPA, TYROBP, S100A4, C2, LAPTM5, SIGLEC1, CD37, HSPB1, SELENOP, HNMT, ARPC3, BMP2K, CCR1, CREG1, RNF130, CSF1R, EGFL7, MCOLN1, ATP6V1F, PLEK, RNASEK, IGFBP4, CSTB, CALM3, MT-ATP6, DAB2, ATP6V0C, BLVRB, ATP6V0B, SLC18B1, RNASE6, KLF2, MGST2, RNASET2, SLCO2B1, GLUL, ATP6AP2, TPM3, NCF4, MARCKS, HCST, GABARAP, EIF1, ALOX5AP, PYGL, CD163, DUSP1, FCGRT, GADD45B, RNF13, CCL4, RASSF4, GNAI2, AP1S2, APLP2, NCKAP1L, CTSL, SDCBP, C1QC, RGS10, FCGR2A, TLR4, C1QA, IFI16, NPC2, S100A9, SPP1, SH3BGRL3, EFHD2, CD63, IGSF6, CD99, GPNMB, C1QB, PLTP, CCL3, GMFG, NINJ1, CTSC, CORO1A, CTSB, MEF2C, STX7, TREM2, A2M, PTMS, MT-ND2, FOLR2, CD5L, TIMP2, PLD3, FAM20A, GLIPR1, IGF1, HLA-A, CYBB, ATP1B1, MAFB, MFSD1, CAPZB, BST2, PMP22, ADAM9, MRC1, ACTB, CYBA, PLA2G7, HLA-B, SPI1, HLA-E, EVI2A, UBC, CD36, CD68, CTSZ, SRGN, TMSB4X, VSIG4, BRI3, TM2D2, GPR34, LST1, PFDN5, LY86, KCTD12, CLTC, PYCARD, IFITM2, GYPC, COLEC12, SH3BGRL, CD14, ATOX1, KLF6, ITM2B, ADAP2, TUBA1A, GRN, CTSS, RNASE1, ABCG2, CCL2, RAP2B, CTSD, NOP10, F13A1, RTN4, TMIGD3
Column: media-1.xlsx-Table_S2-Unnamed_7

Genes (192): CHN1, PAG1, LAPTM4A, COL6A1, PITX2, COLEC10, MT1E, CLEC11A, GJC1, LAMA2, CALR, GUCY1B1, P4HB, TAGLN, PHACTR2, TPM4, VIM, TGFB3, NME4, LIMD2, AKAP12, EFEMP2, CALU, ITGA9, ANXA6, BGN, MT-CYB, MARCKSL1, FRZB, THY1, MYL9, TMEM141, LAMB2, MT-ATP6, BAMBI, HTRA3, SEMA6D, TJP1, CD248, EDNRB, SFRP1, ZEB2, CKAP4, VASN, PDLIM7, COL4A1, KCNK3, SNAI2, MARCKS, ITGB1, CTHRC1, TPM2, RHOC, CCDC102B, LHFPL6, IFITM3, COL5A2, TXNIP, ITM2C, CAVIN2, MYL12A, PCDH18, MAP4K4, EBF1, PCOLCE, PTPRD, PLA2G2A, CD81, COL4A2, MEST, COL6A3, CD9, CCDC3, NID2, WNT6, MT-CO3, HSP90B1, COX4I2, LIPG, SDC2, MFGE8, COL1A1, PDLIM5, TGFB1I1, PDGFRB, MT-CO1, TFPI, NES, HIGD1B, EZR, CALD1, SPATS2L, TUBA1A, MCAM, CD99, COL4A5, TPPP3, AGTR1, OLFM2, MAGED2, GJA4, ADAMTS9, CYBA, NID1, TPM1, EMILIN2, FERMT2, COL6A2, MAP1B, FKBP10, COLEC11, TMEM35B, NR2F1, ITGA1, GUCY1A2, EGFL6, PTMS, PPP1R14A, GUCY1A1, SQLE, COL3A1, CAV1, CD63, ADAMTS18, SEPTIN7, LIMS1, PHLDA1, DBNDD2, NOTCH3, MT-ND4, PXDN, HES4, POSTN, VAMP5, COXFA4L2, FN1, CCDC92, B2M, COL1A2, MYO1B, SERPINH1, VCAN, KCNK6, EPB41L2, REN, TBX2, GNG11, OAZ2, CCDC68, TACC1, CAMK2N1, GPR183, GATM, PPIB, SEPTIN11, EGFLAM, MEF2C, FLT1, HGF, IGFBP7, CRIP2, DLK1, CAVIN3, NT5DC2, GPC3, GAS6, MDK, WFDC1, ID4, TIMP1, CRIP1, LAMC3, LURAP1L, NICOL1, ACTA2, PLAGL1, MT-CO2, CCND1, HSPB1, SPARC, LGALS1, PTN, AREG, TMSB4X, H2AJ, PLAC9, EMILIN1, WNT2, RERG, DCN, FAM162B, STOM
Column: media-1.xlsx-Table_S2-Unnamed_8

Genes (193): ACSS1, ARGLU1, SSBP3, MYORG, MAP3K13, NIBAN2, DAG1, LRP2, NCOA3, RBM47, MYOF, TINAGL1, PTPRF, NHLRC3, DUSP9, TCEAL9, HOOK2, IDH1, AGL, TENM3, TFRC, PHLDA2, SLC22A11, ATP6V1C2, EPHB4, SLC2A1, ARHGAP23, RPL37, FSTL1, NF1, OLR1, FBN2, PARP1, SLC60A2, LAMA5, NKTR, TFAP2A, MT-ND5, STARD10, ITGB4, PDE4DIP, MLLT1, MORC4, BRD4, ADIRF, EFEMP1, CD24, APP, TCAF1, MT-ND6, SLC43A2, GTF2I, KRT18, DSC3, SMARCA2, AAK1, MT-CYB, POLR2J3, TLE4, FBN1, DSC2, PBX1, ITGB5, ALDH7A1, CSF3R, MT-ND3, RASA1, DSG2, MT-ATP6, NUFIP2, SF1, XAGE3, GNAS, HIC2, FOSB, DOCK9, SYT7, SP6, HMGN3, AZIN1, MYH10, PEG10, MET, APLP2, CLIP1, SPINT2, DYNLL2, UTRN, TRIM33, NRK, ANXA1, SRSF5, NFE2L3, MSI2, TMT1A, SLC26A2, FRMD6, VWA1, KDM5B, DOCK8, KANK1, MPP7, ZFAT, EML4, DDB1, FRMD4A, ADGRG1, ISYNA1, FOXO4, MBNL3, UBE2H, SPINT1, RSRP1, CD46, MT-CO3, CCNL1, TFCP2L1, FOXP1, DDX17, MT-ND2, ERVH48-1, ITGA6, MT-CO2, ADAMTS6, RAB11FIP4, RERE, ARID3A, DNMT1, CTNND1, TFDP2, DLG5, CDCA7, USP53, S100A11, ITIH5, NUDT4, TMEM150C, PAGE4, CMYA5, RBM39, MT-ND1, ERVW-1, ADAMTSL4, MPHOSPH8, LGR4, MMP14, USP25, CLIC3, MT-ND4, SLC13A4, SIGLEC6, CEMIP2, LGR5, CRIM1, HNRNPA2B1, TAF1D, IFI6, PNISR, TMEM245, CDH1, YAP1, CROT, JUND, PTPN14, AKAP9, FUS, DLG1, GRHL1, ECHDC2, BSG, DSP, FAM120A, FAM184A, WSB1, SYNE2, MT-CO1, N4BP2L2, BCAM, SERINC2, EGFR, LRP5, SLC38A1, GRAMD2A, BMP7, PSAP, CRYBG1, SEMA6A, MT-ND4L, LAMC1, CDKN1C, TGM2, PEG3, TBL1X
Column: media-1.xlsx-Table_S2-Unnamed_9

Genes (189): LAMA2, MT-CYB, IFITM3, FLNA, DPP4, CREB3L1, IFITM2, MT-ATP6, HGF, CFD, IGFBP3, FSTL1, DDX17, MYH10, B2M, PMP22, FRZB, HAPLN1, PTGDS, MT-CO1, NFKBIZ, PPIC, TCF21, SOCS3, CKAP4, APOE, MT-ND4, TMSB4X, PLAGL1, MMP23B, CTHRC1, COL4A2, TGFBI, TIMP3, VTN, MFAP4, TGFBR3, DES, LAMB2, TCF4, ARGLU1, IGF2BP2, TXNIP, EPB41L2, SERPINH1, LIFR, ADGRA2, GSN, SLC16A10, PDLIM5, DIPK2A, FKBP10, COL6A2, MT-ND2, MT-CO2, MT-CO3, ADAM12, MAN1A1, NID2, PAMR1, MMP2, PLAC9, SEMA6D, OGN, SVEP1, MT-ND5, TIMP1, LTBP1, PLTP, ENPP1, RND3, TMEM106B, CCDC80, RAP2B, JUNB, CRISPLD2, OLFML3, NFIA, LMO7, EMILIN1, CCDC144A, PTK7, SPARC, DLK1, LRP1, BAMBI, NR2F1, SLC18A3, AEBP1, IL6ST, CDH11, CLMP, CXCL14, GJA1, CD36, MGP, SCD, RRBP1, RBMS3, LGALS1, COL3A1, FBLN1, COL6A1, COL16A1, AHNAK, RUNX1T1, CALD1, PDPN, COL14A1, COL6A3, ISM1, CCN1, COL5A2, CHN1, PLOD2, FN1, LUM, PCOLCE, STC1, GPC3, CADM3, SRPX, F3, MEST, MT-ND3, WSB1, TBX2, PHACTR2, MAP1B, FBLN5, RSPO3, CHD9, PDGFRA, HLA-A, HAND2, IL1R1, ZEB2, PALLD, KCTD12, VCAM1, BMP5, FMOD, MDK, PITX2, COL4A1, COL1A2, SPON1, ENPP2, SON, IQGAP2, COL1A1, MATN2, COL21A1, FBLN2, CD248, LTBP4, NID1, IGDCC4, EGFL6, SERPINE2, MRC2, SPTBN1, VCAN, VIM, PRLR, ADAMTS1, ITGA1, ATP1B1, HLA-B, MARCKS, NRP2, COL15A1, MAGED2, PCDH10, DKK1, PLPP3, FADS2, DCN, TNNT2, COL5A1, SLIT2, DIO3, CCND2, LOXL1, WNT2, ADAMTS5, TTC3, MFAP2, MT-ND1
Column: media-1.xlsx-Table_S2-Unnamed_10

Genes (195): FAM184A, DSP, ARID5B, CRYBG1, ZNF292, CDKN1C, MT-CO2, CLIP1, APP, CEBPB, NECTIN3, TINCR, NFYB, PEG3, SLC26A2, ARID3A, NUPR1, AKAP9, SPINT1, ATP6V0C, SYNE2, CCNDBP1, EIF1, CD55, SLC2A1, TMEM40, BRAF, ARHGAP24, GATA2, SIN3B, ACSS1, FDX1, EPHB4, ARHGAP18, SLC19A2, VGLL1, SLC16A3, PIK3C2A, APMAP, UBE2B, MT-CO1, PDLIM2, GDF15, TAX1BP1, MAP1LC3B, EPAS1, ST3GAL4, ESRRG, RHOBTB1, GSTA3, TOX4, ZNF703, CYP19A1, TFAP2A, PAIP2, EPS8L1, MLLT1, KCNN4, IFI6, PHLDA2, CMAS, NRBF2, DDX5, SGK1, KRT23, MAFK, ATG9B, DACT2, MT-CYB, RAB9A, VCF1, AP2A1, CPEB4, BTG3, PDE4DIP, CGA, OVOL1, INSL4, UTRN, ZFAND6, KDM5B, MBNL3, LGALS16, NUFIP2, AAK1, S100P, DNAJB9, LYPD3, PEG10, MT-ND4, BACE2, CDYL, RAB11A, MT-CO3, GATA3, MYO10, MOB4, HSD17B1, SERP1, TINAGL1, HSPB8, TFRC, TOP1, GSE1, HEXIM1, BSG, GOLGA4, WSB1, PIM3, SLC22A11, TUT7, SLC13A4, GADD45G, MAFF, RRBP1, C1orf21, TACC2, MAP1LC3A, GNAS, SIAH1, DHRS9, EIF4G2, NECTIN4, FAM13A, GABARAPL1, SLC1A2, HMGB3, HDAC5, B3GNT5, TUSC3, SIAH2, PDCD4, SLC40A1, VAV3, RYBP, SLC38A9, SEMA6A, CSNK1A1, BTG1, CLIC3, KRT18, ATP6V1G1, DAB2, KRT8, IDS, KMT2C, ERVFRD-1, SLC49A4, CYP11A1, SLC52A1, SLC19A1, NUCB2, H3-3B, SERPINB2, ANXA1, PAPOLA, C1GALT1, ARG2, ABHD5, KIAA0040, ATP10D, SLC43A2, SPAG9, PGF, ARL4A, SLC3A2, XAGE3, DUSP9, ERVW-1, RASA1, TCF25, PRRC2C, NFE2L3, RBM47, PRKCZ, BZW2, MT-ATP6, APLP2, MUC15, FXYD3, RAI14, GREM2, DHX36, SECISBP2L, SQSTM1, MAN1A2, TBX3, MT-ND1, EZR, CEBPA, COBLL1, RBMS1, TCAF1, FAR2, CSF3R
Column: media-1.xlsx-Table_S2-Unnamed_11

Genes (195): FHL2, IGFBP3, CLTB, MYCN, PDIA4, TNNI2, ASPSCR1, NLRP2, PKM, LY6E, CALD1, JAK1, SEMA4C, MT1F, SSR4, RPS27L, MFSD12, ADM, FOS, AP3S1, GPX4, PXN, ITGB1, B2M, ISM2, HTRA4, PLIN2, ISG15, PTGES, YWHAZ, DIO2, CEBPB, LAIR2, UPP1, ANXA2, GATA3, SRI, NOTUM, TPM1, SDC4, NPC2, ACTB, PFN1, PLAC8, CITED2, CD9, FLNB, C1QTNF6, LIMA1, CD276, PLOD1, BRI3, FOSL2, ARPC1B, CD63, GLRX, CDK7, COL4A2, PTN, SLC16A3, TMED10, CD55, F11R, VGLL3, GPR146, QSOX1, XBP1, LITAF, ID3, LDHA, CCNE1, ARHGDIB, GRB2, TCF7L2, AFAP1, CDKN1C, HLA-G, RFK, MT1X, TNFSF10, SLCO4A1, P4HB, SYT8, TUBA1C, BZW2, MBD2, MIF, CMTM3, GPX3, ATF3, GCSH, N4BP3, PLK2, MT1E, COTL1, MMP14, GJA5, LAPTM4A, NRIP1, FN1, ITM2B, PLCL2, IL1RAP, FSTL1, RGS16, EBI3, ANXA4, KRT19, MORF4L2, CAPG, HSPA2, KRT7, PTPRF, SDCBP, KRT8, AIF1L, CLIC4, ANXA1, GCM1, HMGB3, PTBP3, TLE5, CAPN6, TAGLN2, TFPI, GATA2, SAT1, EPAS1, C12orf75, MYADM, ARID3A, RALBP1, DSTN, DSC2, FSTL3, HPGD, SLC2A3, ITGA5, LY6K, TUBB6, COL27A1, VASP, SSR3, DOCK5, FABP7, FXYD5, JPT1, KLF6, CLDN19, COL4A1, HSD3B1, CA2, FLT1, EFNA1, OPN3, PGF, CALU, ASCL2, XAGE2, EFHD2, SH3BP5, TXN, ABCA7, LRRFIP1, PRSS8, TMSB10, MBNL2, SOX4, TYMP, APOC1, TGFB1, S100A11, MAN1A2, LGALS3BP, MT1H, MXRA8, GLIPR1, CLIC3, ENG, ACAN, GAPDH, PPP1R14B, PKP2, MFAP5, SLC39A8, S100P, HAPLN3, ADAM12, ERO1A, PDIA6, KRT18, HTRA1, TNFAIP3, GM2A, PSAP
Column: media-1.xlsx-Table_S2-Unnamed_12

Genes (196): DIPK2A, TCF21, SDC2, CRYAB, VAMP5, ENPP2, WNT2, COL15A1, RPS23, MEST, EPB41L2, MFAP4, NICOL1, COL4A2, COL4A1, IGFBP2, COLEC11, MGP, HAPLN1, APOD, IGFBP7, PMP22, TMSB4X, PLA2G2A, ACTG1, B2M, PTGDS, DES, CAVIN3, TUBA1A, EGFL6, CRABP2, DCN, PDGFRA, COL6A1, IFITM3, LGALS1, MMP23B, COX7A1, SPARC, SEMA5A, AREG, SLIT2, THY1, OLFML3, MARCKSL1, EIF4EBP1, PLOD2, TMEM98, ACTA2, FBLN2, MDK, PITX1, RPL41, WFDC1, STXBP6, SELENOM, TXNIP, HLA-B, NME4, TIMP1, CALM2, HSD17B2, JUNB, AEBP1, TPM4, COL5A1, CCDC68, TGFB1I1, ENPP1, TPM2, MYL9, DKK1, COL6A3, SH3BGRL, GNG11, PLP2, RBP1, PPIC, TSPO, PTMS, RSPO3, ACTG2, SNAI2, PCOLCE, VCAN, LAMA2, CALD1, COL1A1, RARRES2, EFEMP2, HAND2, CAV1, RPL23A, ITGA1, TNNT2, CRIP1, FRZB, CDH11, RPL21, VCAM1, BAMBI, SRPX, CNN3, IGFBP3, HSPB1, HBZ, MMP2, IL6ST, NID2, F3, SPON1, FAM114A1, COL1A2, DLK1, CHN1, HBG2, CCND2, SERPINE2, COL3A1, PLAGL1, CXCL14, AGTR1, HLA-A, CTHRC1, RPL35A, OGN, HGF, FKBP10, SEPTIN7, IFITM2, LTBP4, EMP3, ID4, SERPINH1, TFPI, TAGLN, TIMP3, LUM, CFD, RPS18, REN, PRG2, RCN3, PPP1R14A, STC1, VIM, CD99, RPL10, PDLIM7, SFRP1, RPL28, RPL35, HSPB6, APOE, SPP1, LAPTM4A, FABP5, GPC3, SPATS2L, CCN2, MARCKS, FN1, MAP1B, LOXL1, EMILIN1, MAGED2, ACTB, HTRA3, FILIP1L, S100A10, PHACTR2, RPL13A, FTL, LHFPL6, NDN, TGFBI, MYL6, CD63, PITX2, FIBIN, GATM, COL6A2, MFAP2, VTN, HBA2, COL5A2, S100A4, FXYD1, NR2F1, COX4I2, IGFBP6, PLAC9, COXFA4L2, TPM1, COL14A1
Column: media-1.xlsx-Table_S2-Unnamed_13

Genes (175): RPL31, DNMT1, HNRNPH1, RPS17, HMGA1, LDHB, ITGA6, EXTL2, RPL19, CLDN4, GCNT4, COCH, L1TD1, CENPF, NOCT, RPL11, RPS27A, KRT19, HOOK1, XAGE2, RPS10, RPL13A, IQGAP3, NUSAP1, PKIB, RPL32, RPSA, PARP1, IGSF10, PRC1, TINAGL1, PTMA, PPP1CB, EFEMP1, SET, RPL38, SMS, HMGB1, IAH1, TCEAL9, SPP1, PEG10, RPS6, ISYNA1, CDKN1C, ABCB1, RPL18A, SYNC, MARVELD3, TFAP2C, ADRB1, RPL27, IFI6, CROT, CDC42, RPL14, B4GALT1, EIF5A, HBG2, RPL37, HSP90AA1, RPS3A, SPINT2, RPS19, FANCD2, EEF1A1, HNRNPA1, PAQR7, NUCLEOLIN, SHTN1, VGLL1, XAGE3, GRAMD2A, RPL36A, HSPD1, RPL23A, SPINT1, RPS20, RPL13, ANXA5, RPS18, RPL5, ACBD6, RASSF3, CGA, NPM1, RPL37A, AKR1B1, RPLP1, AMOT, AMFR, CTNNB1, RPS16, RPL36, MBNL3, GAPDH, PARD6B, RPL8, DSC3, LRRC75A, RASGEF1B, CDC50B, RPLP2, KRT8, BEX3, S100A11, RPL35, GSTP1, RPL27A, NRK, COXFA4L3, RPL30, RPL10A, APLP2, FAM184A, RPL26, RPS3, ADIRF, C1orf56, LYSMD1, S100A9, SLC26A2, RPS12, TPT1, RPS29, PHLDA2, RPL21, RPS24, RPS25, RPS28, RPL6, RPL41, MT2A, PERP, FXYD3, RPL18, NFE2L3, LRP2, PAGE4, RPL17, PHKG1, MTA2, TMED4, RPS5, MAP7D2, HERC5, MORC4, RPL29, CD24, RPS15A, CDC42SE1, SIGLEC6, SPC24, KRT7, BEX2, RPS27, SMARCA2, RPS21, SLC27A2, RPL7, NASP, RPLP0, HMMR, HSP90AB1, TFDP2, SMAGP, MET, RPS14, RPL7A, CD2AP, DSP, MGST3, KRT18, DUSP9, RPS13
Column: media-1.xlsx-Table_S2-Unnamed_14

Genes (196): RPS16, PERP, AKR1B1, HMGA1, COX5A, RPL18, PTGES3, BTF3, HSPD1, ANP32B, EIF3F, NHP2, RPS14, AHCY, TOMM40, KRT19, CYC1, EIF5A, LSM4, RPS8, SNRPG, CCT4, SRSF9, PA2G4, H2AZ1, RPS20, CALM1, RPS5, EIF3E, RPL22, NPM1, RPL27, RPS17, RPL13A, PTMA, XAGE2, TOMM7, TOMM20, EEF1D, RPL15, PPA1, SERBP1, RPL6, GAPDH, HNRNPC, RPS3, SLC25A6, FTH1, RPS18, RPL30, VGLL1, EIF1AX, RPL17, STOML2, SET, TOMM6, RPS7, SLC25A3, RPS27A, RPL9, NUCLEOLIN, EEF1G, HMGB3, MZT2B, EIF3K, HSPA8, RPL3, HSP90AB1, CNBP, RPL23, PDIA6, HEBP2, RPL27A, PGAM1, RBM3, C1QBP, RPS4X, PRELID1, RPL8, SNRPB, KRT18, COXFA4, TIMM13, RPS23, RPLP1, TKT, PKM, RPS6, CACYBP, EIF3L, RPL41, NDUFAB1, SLC25A5, RACK1, APRT, HNRNPF, TPI1, RPS24, RANBP1, NME1, RPS3A, HNRNPR, LY6E, HNRNPA1, RPS15, NACA, RPL21, UQCRFS1, MIF, RPS9, UBA52, HMGN1, SRM, PRDX2, RPL26, RPS12, RPL7A, TUBB, UQCRH, EEF1A1, RPS2, XAGE3, SNRPE, PABPC1, ATP5PB, NME2, KRT8, RPL19, RPL10, RPL7, RPL10A, HNRNPD, AURKAIP1, ENO1, RPSA, SNRPD1, ATP5F1B, EEF1B2, VDAC1, HINT1, RPL4, SPINT2, COX4I1, RPS21, RPL28, RPL29, KHDRBS1, ATP5MC3, RPL12, TALDO1, ARPC2, RPL24, PRDX4, RPL5, RPLP0, PHB1, SRP9, RPL35, FBL, PPP1R14B, RPS13, PFN1, RPS19, RSL1D1, P4HB, RPS15A, RAN, CCT8, RPL13, CCT6A, ATP5F1A, RPL36, ARPC1B, RPL14, PHB2, ACTG1, CHCHD2, RPL32, MDH2, KRT7, EEF2, GCSH, RPL23A, SRSF3, RPL18A, RPL35A, CYCS, YBX1, IMPDH2, RPL11, PKIB, LDHA, TUFM, EIF4A1, CCNE1, PEBP1
Column: media-1.xlsx-Table_S2-Unnamed_15

Genes (193): PPIC, DCN, MYADM, MGP, PDLIM7, CXCL14, CERCAM, IL6ST, TMEM98, LRRC32, TNNT2, NME4, SERPINE2, ACTA2, OLFML3, MDK, COL6A3, LOX, PLOD2, COPZ2, MARCKS, CREB3L1, FBLN2, HSPB6, TMSB4X, LGALS1, PLAGL1, CALU, S100A4, VCAN, ACTB, HAND2, SRPX, AHNAK, COL1A2, COL4A1, FN1, HSPB1, AEBP1, ACTG1, PMP22, TNFRSF12A, FAM114A1, COL3A1, VTN, CD81, FXYD1, ISLR, DSTN, PITX1, COL14A1, CSRP2, EBPL, TGFBI, FILIP1L, RABAC1, PCOLCE, RCN3, EMP3, CD9, KDELR3, S100A10, GJA1, TTC3, MFAP2, ZFP36, STXBP6, FBLN1, PLD3, ARF4, GSN, ACTG2, RRBP1, FMOD, B2M, OSTC, F3, ITGB1, LUM, MAN1A1, CNN3, GPC3, COL9A3, EXT1, KRTCAP2, SPARC, TIMP3, IFITM2, FKBP11, IGFBP3, LTBP1, SEC61B, PITX2, SPATS2L, TUBB6, HSPA2, COL5A1, DES, CNN2, HGF, ADAMTS1, OST4, SELENOM, MAP1B, FILIP1, CCND2, TPM4, COL15A1, SLC18A3, TAGLN, PARM1, VIM, CDH11, AP3S1, CAVIN1, IFITM3, CALD1, MATN2, DLK1, COL4A2, MRC2, COL16A1, S100A13, ITGA1, P4HA1, TXNDC5, PLAC9, SPON1, EMILIN1, OGN, CRYAB, MMP23B, TPM1, HAPLN1, FLNA, MYL9, MAGED2, ACTN1, S100A6, CKAP4, SEPTIN7, JUNB, FSTL1, FTL, EIF4EBP1, LMOD1, MFAP4, PPIB, LASP1, CAV2, COL6A1, ADAM12, PPDPF, CRABP2, FSCN1, LOXL1, TSPO, COL5A2, CD63, EGFL6, TPM2, CAV1, FRZB, P3H4, CTHRC1, CST3, FKBP7, CNN1, IER3, IGF2BP2, TPT1, CAVIN3, P3H1, COL6A2, ENPP1, COL1A1, RCN1, MMP2, LMCD1, GPX8, KDELR2, PALLD, C12orf75, FIBIN, MME, WFDC1, FKBP10, TIMP1, CD99, CRISPLD2, P4HA2, EFEMP2, SERPINH1
Column: media-1.xlsx-Table_S2-Unnamed_16

Genes (196): CTSD, STAT1, SLC7A7, HLA-DPA1, TREM2, S100A4, SMCO4, CHCHD10, B2M, TMEM176B, SH3BGRL3, CXCL16, CST3, FBP1, NFKBIA, DUSP1, FCER1G, FXYD5, CAPG, FTL, SGK1, EPSTI1, GPNMB, RNASEK, RGS1, YBX1, SOD2, SH3BGRL, GSN, LAIR1, LILRB4, CTSH, FCGR3A, CYBA, LIPA, RNASE1, NOP10, TIMP2, EFHD2, CD37, CD9, HLA-DPB1, TMSB10, GABARAP, VIM, KLF6, CD81, ATP6V1F, SDS, S100A8, CYBB, ARPC3, CLEC7A, CD36, ISG15, ZFP36L2, GMFG, CORO1A, S100A9, BCL2A1, ASAH1, CCL4, CRIP1, BST2, ATP6V0E1, SNX10, GLIPR2, NPC2, TSPO, CD68, ITGB2, PSMB8, NCF2, LTA4H, IER3, LIMS1, SPI1, IFI30, UCP2, RNF130, GCHFR, ADA2, TPP1, BLOC1S1, ATOX1, LY96, C1orf162, PSAP, LSP1, ID2, CD48, LAPTM5, MS4A7, ACTB, CYRIB, CTSS, HLA-DMA, ACP5, ATP6V0C, SAT1, CTSZ, MFSD1, MACROH2A1, LST1, CD52, SERPINA1, COTL1, APOC1, BRI3, ALOX5AP, LGALS3, LGALS1, GPSM3, HLA-C, PPT1, TXNIP, HLA-DRB5, LGALS9, RGS10, TYROBP, MSN, C1QB, EMP3, GLIPR1, CD83, MSR1, MNDA, PLAUR, PYCARD, MS4A6A, FCGRT, PLEK, APOE, HLA-E, TYMP, PTPRC, BLVRB, AP1S2, CSTB, COXFA4L3, AIF1, MAFB, ATP6V0B, CCL3L1, RNASET2, CTSB, HLA-DRA, PSMB9, CD84, LGMN, HLA-B, MGST1, HLA-DQB1, TNFSF13B, SDCBP, LCP1, TPM3, HLA-DQA2, GLUL, SPP1, PDXK, LYZ, CD53, ARPC1B, MARCKS, JUNB, CCDC88A, HCST, S100A6, SRGN, ATP5F1E, S100A11, LAP3, SLC11A1, ZFP36, GRN, CCL3, ARHGDIB, RHOA, SAMHD1, HLA-DRB1, CD63, CD44, FTH1, MTDH, OAZ1, CD74, HLA-DQA1, HLA-DMB, FABP5, FPR3, TMSB4X, HLA-A, FYB1, ATP6V0D1, PLXDC2
Column: media-1.xlsx-Table_S2-Unnamed_17

Paper: PMC11275976 (part 1 of 4)
